Paper: PMC6343037
Source: Rummagene, which extracts columns of genes from supplementary tables. Genes are given as human symbols even where the study used another organism, and not in the table's order.

Column: mBio.02500-18-sd001.xlsx-samples-condition_time; mBio.02500-18-sd001.xlsx-MS_ALL_pmolOD_norm2NNPS-Time
Genes (5): HLA-DRB1 BAG6 SLC25A5 BTNL2 PRB3
